Paper: PMC9612944
Source: Rummagene, which extracts columns of genes from supplementary tables. Genes are given as human symbols even where the study used another organism, and not in the table's order.

Column: fncel-16-1016682.nxml--Gene_symbol
Caption: > 1. Of these, 483 evidenced upregulation and 1,184 downregulation (Figure 2A and Supplementary **Table 1**)  Ferroptosis differentially expressed genes (DEGs) of intracranial aneurysm (IA)Upregulated genesABCC1AQP3CDKN2ACPCXCL2DDIT4HIF1AIL6NNMTNOX4PLIN2PTGS2RGS4SAT1SLC2A3SLC39A14TNFAIP3VDRVEGFAZFP69BDownregulated genesAQP5ATP6V1G2FNDC5GLS2GPT2MT3PRKCAPSAT1SLC2A12SLC7A11
Genes (30): ABCC1, AQP3, AQP5, ATP6V1G2, CDKN2A, CP, CXCL2, DDIT4, FNDC5, GLS2, GPT2, HIF1A, IL6, MT3, NNMT, NOX4, PLIN2, PRKCA, PSAT1, PTGS2, RGS4, SAT1, SLC2A12, SLC2A3, SLC39A14, SLC7A11, TNFAIP3, VDR, VEGFA, ZFP69B

Column: Table_3.XLSX-miRWalk_miRNA_Targets_targetsc-genesymbol
Caption: and 66 potential miRNA were mined and the network was constructed (Figure 4A and **Supplementary Table 3**)  Click here for additional data file
Genes (17): ABCC1, DDIT4, FNDC5, GLS2, HIF1A, NNMT, PRKCA, PSAT1, PTGS2, RGS4, SLC2A12, SLC2A3, SLC39A14, SLC7A11, TNFAIP3, VDR, VEGFA

Column: Table_1.XLSX-Sheet3-official_name
Caption: log2FC| > 1. Of these, 483 evidenced upregulation and 1,184 downregulation (Figure 2A and **Supplementary Table 1**)  Click here for additional data file
Genes (1660): A2ML1, ABAT, ABCA5, ABCC1, ABCC8, ABCC9, ABCD2, ABCG2, ABCG4, ABL2, ABO, ACACB, ACADL, ACAN, ACBD7, ACE, ACOT11, ACSBG1, ACSL6, ACSM3, ACSS1, ACTA1, ACTL6B, ACVR1C, ACY3, ADAM11, ADAM33, ADAMDEC1, ADAMTS14, ADAMTS2, ADAMTS4, ADAMTS9, ADAMTSL1, ADCY1, ADCY5, ADCY8, ADCYAP1R1, ADGRA1, ADGRB1, ADGRB3, ADGRG3, ADGRL3, ADGRV1, ADH1B, ADM, ADRA1D, ADRB1, ADTRP, AFAP1L2, AFF3, AGAP2, AGAP5, AGBL4, AGT, AGTR1, AHCYL2, AIF1L, AIFM3, AK5, AKAP1, AKNAD1, ALDH1A1, ALDH1A2, ALDH1L1, ALDH5A1, ALDH6A1, ALDOC, ALKAL1, ALKAL2, ALOX5AP, ALPK2, ALX3, ALX4, AMBP, AMER2, AMER3, AMOT, AMPH, ANGPT1, ANGPT4, ANGPTL1, ANGPTL4, ANKRD1, ANKRD29, ANKRD34C, ANKRD44, ANKRD45, ANKS1B, ANO1, ANO5, ANO9, AP3B2, APC2, APCDD1, APCDD1L, APOB, APOBEC2, AQP3, AQP4, AQP5, AQP6, AQP7, ARFGEF3, ARHGAP36, ARHGDIG, ARHGEF26, ARHGEF4, ARK2C, ARL4C, ARNT2, ARPP21, ART3, ART4, ASB2, ASCL5, ASIC1, ASIC4, ASPA, ASPG, ASPNAT, ASRGL1, ASTN1, ASTN2, ASXL3, ATCAY, ATP13A4, ATP1A2, ATP1A3, ATP1A4, ATP1B1, ATP1B2, ATP2B2, ATP6V0E2, ATP6V1G2, ATP8A2, B3GALT1, B3GAT1, B3GAT2, B4GALNT4, BAALC, BBOX1, BCAM, BCAN, BCAT1, BCHE, BCL2A1, BCL2L14, BDH1, BDKRB1, BEGAIN, BEND5, BEST3, BEX1, BEX2, BLK, BMP1, BMP7, BRINP1, BRINP2, BRSK2, BSN, BTNL9, C14orf180, C16orf96, C17orf113, C19orf73, C1QL2, C1QTNF4, C1orf115, C1orf21, C2CD4C, C2orf72, C2orf80, C3orf52, C3orf70, C5AR2, C5orf46, C5orf58, C6, C6orf132, C9orf152, CA10, CA11, CA12, CA14, CA8, CAB39L, CABLES1, CACNA1A, CACNA1B, CACNA1E, CACNA2D2, CACNA2D3, CACNB2, CACNG3, CACNG4, CACNG7, CACNG8, CADM1, CADM2, CADM4, CALHM4, CALN1, CALY, CAMK2A, CAMK2B, CAMK2G, CAMK2N1, CAMK2N2, CAMKV, CAMSAP3, CAPN11, CARMIL3, CASKIN1, CASQ1, CASQ2, CATSPER1, CAV3, CAVIN4, CBX8, CCBE1, CCDC160, CCDC33, CCDC80, CCK, CCKBR, CCL21, CCL22, CCL26, CCM2L, CCN2, CCN4, CCR3, CCR4, CCR7, CCR8, CD109, CD19, CD248, CD300E, CD5, CD52, CD55, CD6, CD69, CD7, CD79A, CD96, CDC20B, CDCP1, CDH10, CDH13, CDH15, CDH2, CDH20, CDH22, CDH23, CDH3, CDH4, CDH7, CDH9, CDHR1, CDHR2, CDK5R2, CDKL2, CDKN2A, CDKN2B, CDS1, CEBPE, CECR2, CELF3, CELF4, CELF5, CELSR2, CEND1, CERCAM, CERS1, CFAP46, CFI, CFTR, CGN, CHD5, CHDH, CHGA, CHGB, CHN1, CHP2, CHPF, CHRM1, CHRNA1, CHRNA2, CHRNA4, CHRNB2, CHRNB3, CIART, CILP2, CIMAP1B, CIMIP2C, CIROZ, CKAP4, CKB, CKMT1B, CKMT2, CLCA2, CLCF1, CLCN2, CLCN4, CLDN10, CLDN14, CLDN5, CLEC11A, CLEC9A, CLGN, CLIC5, CLU, CLVS1, CMTM5, CMYA5, CNDP1, CNGA4, CNGB1, CNIH2, CNKSR2, CNNM1, CNTFR, CNTN1, CNTN3, CNTNAP2, CNTNAP4, COBL, COCH, COL10A1, COL11A1, COL12A1, COL19A1, COL1A1, COL1A2, COL20A1, COL27A1, COL28A1, COL2A1, COL3A1, COL4A1, COL4A3, COL4A4, COL4A6, COL5A1, COL5A2, COL8A1, COL9A1, COL9A2, COL9A3, COLEC12, CORIN, CORO6, CP, CPA3, CPA4, CPAMD8, CPE, CPEB1, CPLX1, CPLX2, CPNE6, CPNE9, CPXM2, CRABP1, CRB1, CREB3L1, CREG2, CRHR1, CRIP3, CRLF2, CROCC2, CRTAC1, CRTAM, CRYGN, CRYM, CSDC2, CSF2RB, CSMD1, CSMD3, CSPG5, CST2, CTHRC1, CTLA4, CTNNA2, CTNNA3, CTNND2, CTTNBP2, CTXN1, CXADR, CXCL1, CXCL10, CXCL2, CXCL5, CXCL9, CXCR3, CXCR4, CYP27B1, CYP2J2, CYP39A1, CYP46A1, CYP4F11, DAAM2, DAB1, DACH2, DACT3, DAND5, DAPL1, DBP, DCAF12L2, DCX, DDIT4, DDIT4L, DDN, DDX25, DEGS2, DERL3, DES, DGCR6, DGKB, DGKG, DGKI, DIPK1B, DISP3, DKK1, DLG2, DLGAP1, DLGAP2, DLGAP3, DLL3, DMTN, DNAH9, DNAI1, DNAJC6, DOC2A, DOCK3, DOCK5, DOK3, DOK6, DPF3, DPP10, DPP6, DPT, DPY19L2, DPYSL5, DRD1, DRD2, DSC1, DSCAM, DSCAML1, DSG1, DTHD1, DTNA, DTX1, DUSP10, DUSP4, DUSP9, DYNC1I1, DYNLRB2, DYNLT4, ECE2, ECM1, EDA, EDN1, EDN3, EEF1A2, EFEMP1, EFHB, EFR3B, EHF, ELAVL2, ELAVL3, ELMOD1, ELN, EMID1, EMILIN2, EMILIN3, EMP1, EMX1, ENDOU, ENHO, ENPEP, ENPP1, ENPP5, ENTPD2, ENTPD3, ENTPD8, EOMES, EPB41L4B, EPHA10, EPHA5, EPHB1, EPHB6, EPHX2, EPN3, EPSTI1, EPX, ERBB4, ERC2, EREG, ERICH2, ERP27, ESM1, ESPN, ESRRG, ETNPPL, EXOC3L1, EYA4, F11, F2R, F2RL1, F2RL2, F5, F7, FA2H, FABP4, FAIM2, FAM107A, FAM135B, FAM13C, FAM163B, FAM167A, FAM169A, FAM171A2, FAM181A, FAM181B, FAM184A, FAM81A, FAP, FAT3, FAXC, FBN1, FBN2, FBN3, FBXL16, FBXO16, FBXO2, FBXO39, FCAR, FCRL5, FCRLA, FER1L6, FFAR3, FGF13, FGF17, FGF22, FGF5, FGF7, FGFBP3, FGFR2, FGFR3, FGFR4, FHIP1A, FHL2, FHL5, FHOD3, FKBP10, FLRT1, FLRT3, FMN1, FMNL1, FN1, FNDC1, FNDC3B, FNDC5, FOXI2, FOXRED2, FREM1, FREM2, FRMPD1, FRMPD3, FRMPD4, FRRS1L, FST, FSTL1, FSTL3, FSTL4, FSTL5, FZD3, GABBR1, GABBR2, GABRA1, GABRA2, GABRA5, GABRB3, GABRG1, GABRG2, GABRP, GAD1, GAD2, GALNT12, GALNT16, GALNT17, GALNT5, GARIN5B, GATA3, GATA6, GATM, GBP5, GCSAM, GDAP1L1, GDF7, GDNF, GEM, GFI1, GFOD1, GFRA3, GJB2, GJB6, GJC3, GKAP1, GLDC, GLS2, GNAO1, GNAT2, GNAZ, GNG13, GNG3, GNG7, GOLGA7B, GPBAR1, GPC5, GPER1, GPHA2, GPM6A, GPM6B, GPR12, GPR143, GPR146, GPR15, GPR160, GPR20, GPR37, GPR37L1, GPR42, GPR61, GPR83, GPRASP1, GPRC5B, GPRIN1, GPSM2, GPT2, GPX8, GREB1, GREB1L, GREM1, GRIA2, GRIA4, GRIK1, GRIK4, GRIK5, GRIN1, GRIN2A, GRIN2C, GRIP2, GRM1, GRM3, GRM7, GSG1L, GSTM5, GUCY1B1, GXYLT2, GZMB, HAO2, HAPLN2, HAS2, HAVCR1, HCAR2, HCN1, HCN2, HDC, HECW1, HEPACAM, HFM1, HGFAC, HHATL, HHIP, HIF1A, HIF3A, HLF, HMCN1, HMGA2, HMSD, HMX1, HOGA1, HOMER2, HOXA5, HOXB2, HOXB3, HOXD1, HOXD8, HPCA, HPCAL4, HPD, HPGD, HPR, HPSE2, HR, HRC, HRH3, HRK, HS3ST3A1, HS3ST3B1, HSD17B14, HSH2D, HSPA12B, HSPA6, HSPB6, HTR7, HUNK, IDO1, IER3, IFI30, IFITM10, IGDCC3, IGF2BP1, IGFL2, IGFN1, IGLON5, IGSF1, IGSF10, IGSF11, IGSF9B, IHH, IKZF3, IL10, IL11, IL13, IL17B, IL17RD, IL1R1, IL1R2, IL20RA, IL21R, IL24, IL2RA, IL31RA, IL33R, IL6, IL7R, INHBA, INPP5J, INSRR, INSYN1, IRF4, IRX2, ISG15, ISG20, ITGA11, ITGA2, ITGA4, ITGB4, ITGBL1, ITIH1, ITIH3, ITIH4, ITK, ITM2C, ITPKA, ITPRIP, IVNS1ABP, JAG2, JAK3, JAKMIP1, JAKMIP2, JAKMIP3, JCHAIN, JPH3, JPH4, JSRP1, KANK4, KBTBD12, KBTBD13, KCNA2, KCNA3, KCNA4, KCNAB1, KCNB1, KCNC1, KCNC2, KCND2, KCND3, KCNE1, KCNF1, KCNH3, KCNIP1, KCNIP2, KCNIP3, KCNJ10, KCNJ11, KCNJ13, KCNJ16, KCNJ4, KCNJ9, KCNK17, KCNK2, KCNK6, KCNMA1, KCNN1, KCNN4, KCNQ2, KCNQ3, KCNQ4, KCNS3, KCNT1, KCTD4, KDELR3, KDR, KIAA0319, KIAA1210, KIAA1549, KIF1A, KIF21A, KIF25, KIF26A, KIF5A, KIF5C, KIF6, KLF15, KLF17, KLHDC7A, KLHL23, KLHL32, KLHL33, KLHL34, KLHL41, KLHL6, KLKB1, KLRD1, KNDC1, KRT14, KRT17, KRT18, KRT34, KRT7, KRT72, KRT8, KRT81, KRT86, KY, L1CAM, L3MBTL4, LAG3, LAMC2, LAX1, LCN12, LCNL1, LDHA, LDHD, LGI1, LGI3, LGR5, LHFPL3, LHFPL4, LHX2, LIFR, LIPH, LMO1, LMO3, LMO7, LMTK3, LONRF2, LOX, LOXL2, LRFN2, LRP1B, LRP4, LRRC10B, LRRC36, LRRC3B, LRRC4B, LRRC7, LRRN1, LRRTM1, LRRTM2, LRRTM3, LRTM2, LSAMP, LSMEM2, LTBP2, LTF, LUZP2, LXN, LY9, LYPD6, LYPD6B, LZTS3, MACC1, MACROD2, MAG, MAGI2, MAL, MAL2, MAMSTR, MAOA, MAP2K6, MAP3K9, MAP7, MAP7D2, MAPK4, MAPK8IP1, MAPK8IP2, MAPT, MARVELD3, MAST1, MB, MCF2, MCF2L, MCF2L2, MCTP1, MCTP2, MED12L, MEDAG, MEGF10, MEI4, MEX3B, MFAP5, MGAM, MGAT4C, MGAT5B, MGP, MLANA, MLC1, MMD2, MMP1, MMP11, MMP2, MOG, MOXD1, MPP7, MPPED1, MPPED2, MRGPRF, MRO, MROH7, MS4A1, MS4A14, MS4A7, MSI1, MT3, MTMR7, MTSS2, MTTP, MTURN, MTUS2, MX1, MX2, MXRA5, MYBPC1, MYBPC2, MYCN, MYEOV, MYH14, MYH15, MYH7, MYL11, MYLK2, MYO16, MYO1G, MYO3A, MYO3B, MYO5C, MYOM1, MYOM3, MYORG, MYRFL, MYRIP, MYT1, MYT1L, MZB1, NAALAD2, NABP1, NAGS, NALF2, NAP1L2, NBEA, NCAM1, NCAN, NDP, NDRG2, NDRG4, NDST4, NEBL, NECAB1, NECAB2, NEDD9, NET1, NEURL1, NEUROD2, NEXMIF, NFASC, NKAIN4, NKD1, NKG7, NKX6-3, NLGN3, NLRP6, NMNAT2, NNAT, NNMT, NOCT, NOG, NOL4, NOS1, NOS1AP, NOX4, NPAS3, NPM2, NPTXR, NPY, NPY1R, NPY4R, NPY5R, NR3C2, NRAP, NRG2, NRIP2, NRTN, NRXN1, NRXN2, NSG1, NSG2, NT5C1A, NTN1, NTN3, NTRK3, NTSR2, NUDT10, NUDT7, NUP210L, NUPR2, NWD1, NXNL2, NXPH1, NXPH2, NYAP1, OAS2, OCLN, ODAD1, OGDHL, OLFM1, OLFM2, OLFM4, OLIG1, OLIG2, OLR1, OMG, OPALIN, OPCML, OPRK1, OR7A5, OSBPL6, OSM, OTUD7A, P2RX1, P2RY12, P4HA1, P4HA2, PABPN1L, PACSIN1, PAIP2B, PAK3, PAK5, PAK6, PAPPA, PAQR6, PAQR8, PARP15, PAX1, PAX9, PCDH15, PCDH19, PCDH8, PCDH9, PCDHA13, PCDHAC2, PCDHB11, PCDHB4, PCDHGB1, PCDHGC3, PCDHGC4, PCK1, PCLO, PCOLCE2, PCP4L1, PCSK1N, PCSK2, PCYT1B, PDCD1LG2, PDE1C, PDE6B, PDIA2, PDYN, PDZD2, PDZD4, PDZK1, PDZRN4, PEBP4, PEG10, PEG3, PENK, PER3, PGAP4, PGM2L1, PGM5, PHACTR3, PHF21B, PHF24, PHGDH, PHKA1, PHKG1, PHLPP1, PHYHIPL, PI15, PIEZO2, PIGR, PIP5K1B, PKDREJ, PKP2, PLA2G2D, PLA2G3, PLAC8, PLAT, PLCB4, PLCE1, PLD5, PLEKHB1, PLEKHN1, PLIN2, PLK3, PLLP, PLN, PLOD2, PLPPR1, PLPPR5, PLSCR2, PLVAP, PLXNB1, PLXNB3, PMEL, PNCK, PNMA2, PNMA3, PNMA5, PNMA8B, PNMT, PNP, PNPLA3, PODNL1, PODXL2, POMC, POSTN, POU2AF1, PPARGC1A, PPARGC1B, PPFIA2, PPFIA4, PPL, PPP1R1A, PPP1R1B, PPP1R9A, PPP2R2B, PPP2R2C, PRDM1, PRDM6, PRKCA, PRKG2, PRKN, PRMT8, PRODH, PRR15, PRR16, PRR18, PRR36, PRRG3, PRRT4, PRRX2, PRSS21, PRSS35, PRXL2A, PSAT1, PSD, PSD2, PTCH1, PTCHD4, PTGDS, PTGES3L, PTGFR, PTGS2, PTHLH, PTN, PTP4A3, PTPN22, PTPN5, PTPRC, PTPRD, PTPRH, PTPRT, PURG, PXDN, PYCR1, PYGM, RAB23, RAB26, RAB3IP, RAB44, RAB6B, RAB9B, RALGPS1, RAP1GAP, RAPGEF4, RARRES1, RASAL3, RASGRF1, RASL10A, RASL12, RASSF6, RBFOX1, RBFOX3, RBP4, RBPMS2, RCN3, RCOR2, RDH10, REPS2, RERGL, RETREG1, RFLNA, RFPL2, RFX4, RGMA, RGPD2, RGR, RGS1, RGS20, RGS4, RGS6, RGS7, RHBDL2, RHBDL3, RHOH, RIC3, RIMKLA, RIMS1, RIMS2, RIMS3, RIMS4, RIPK4, RLBP1, RNF112, RNF150, RNF157, RNF212B, RNF43, ROPN1B, RORB, RPA4, RPH3A, RPRML, RSAD2, RSPO2, RTN4RL2, RTP5, RUNDC3A, RUNX1, RUNX3, RXRG, RYR1, RYR2, S100A8, S100A9, SACK1D, SALL2, SAMD12, SAMD9, SAT1, SAXO2, SBK1, SBK3, SBSPON, SCAMP5, SCAND3, SCD5, SCG3, SCGB3A2, SCN2A, SCN2B, SCN3B, SCN4B, SCN8A, SCRG1, SDC1, SDK1, SEC14L6, SEC24A, SEC24D, SELENBP1, SELP, SEMA3B, SEMA3C, SEMA3G, SEMA6D, SEPTIN3, SERINC2, SERPINB9, SERPIND1, SERPINE1, SERPINH1, SERPINI1, SEZ6, SEZ6L, SFRP2, SFRP4, SFXN5, SGSM1, SH2D1A, SH2D6, SH3GL2, SH3GL3, SHANK1, SHANK2, SHC3, SHE, SHISA6, SHISA7, SHISA9, SHOX2, SIDT1, SIGLEC12, SKIDA1, SKIL, SLAIN1, SLAMF1, SLAMF6, SLAMF7, SLAMF9, SLC10A4, SLC11A1, SLC12A5, SLC12A8, SLC13A3, SLC13A4, SLC13A5, SLC15A1, SLC16A11, SLC16A12, SLC16A14, SLC16A7, SLC16A9, SLC17A3, SLC17A7, SLC17A9, SLC18B1, SLC1A2, SLC1A3, SLC1A6, SLC22A2, SLC22A3, SLC22A6, SLC22A8, SLC25A18, SLC25A19, SLC25A23, SLC25A48, SLC26A4, SLC29A4, SLC2A12, SLC2A3, SLC2A4, SLC30A10, SLC32A1, SLC34A3, SLC38A11, SLC38A3, SLC39A12, SLC39A14, SLC47A1, SLC4A10, SLC4A4, SLC51B, SLC52A1, SLC5A11, SLC5A5, SLC60A1, SLC6A1, SLC6A11, SLC6A12, SLC6A13, SLC6A15, SLC6A17, SLC6A20, SLC6A3, SLC6A4, SLC6A6, SLC7A10, SLC7A11, SLC7A3, SLC7A4, SLC8A2, SLC9A2, SLCO1A2, SLCO1C1, SLCO2A1, SLFN14, SLITRK1, SLITRK2, SLITRK3, SMIM1, SMIM10L2A, SMIM10L2B, SMIM17, SMIM22, SMIM45, SMTNL2, SNAI1, SNAI2, SNAP25, SNAP91, SNCAIP, SNCB, SNCG, SNORC, SNTA1, SNX20, SORBS2, SORCS3, SOWAHA, SOX1, SOX13, SOX2, SOX21, SOX8, SPARC, SPARCL1, SPATA18, SPEG, SPIB, SPINK1, SPIRE2, SPMIP5, SPMIP6, SPMIP8, SPOCK3, SPON2, SPRY4, SPTBN2, SPTBN4, SPTLC3, SPX, SRGN, SRL, SRPK3, SRRM4, SST, SSTR1, SSTR2, SSTR5, ST6GALNAC1, ST6GALNAC3, ST8SIA3, STAB2, STAC2, STAP1, STARD5, STARD9, STAT4, STC2, STEAP1, STK10, STK17B, STMN4, STOX1, STRA6, STUM, STX1B, STXBP5L, SULF1, SULT1C4, SULT1E1, SULT4A1, SUSD2, SUSD4, SV2B, SVOP, SYBU, SYN2, SYNGR1, SYNPR, SYP, SYT1, SYT14, SYT17, SYT4, SYT5, SYT7, SYT9, TACSTD2, TAFA4, TAGLN3, TBC1D2, TBL1Y, TBR1, TCEAL2, TCEAL5, TCEAL6, TCEAL7, TCF21, TEF, TENM1, TES, TEX15, TGFBR3L, TGIF1, THBD, THBS1, THBS2, TIGIT, TIMP1, TKTL1, TLCD3B, TLCD4, TM7SF2, TMEM108, TMEM121B, TMEM132B, TMEM132D, TMEM139, TMEM145, TMEM151B, TMEM179, TMEM200A, TMEM217, TMEM252, TMEM35A, TMEM38A, TMEM38B, TMEM45A, TMEM45B, TMEM74, TMEM92, TMOD2, TMT1A, TNF, TNFAIP3, TNFAIP6, TNFRSF10D, TNFRSF13B, TNFRSF8, TNFSF13B, TNFSF14, TNFSF18, TNFSF8, TNFSF9, TNNT1, TNNT2, TNR, TOX, TP53I11, TPD52, TPH1, TPPP, TREH, TREML2, TRIM17, TRIM67, TRIM9, TRPC4, TRPM3, TRPM6, TSPAN12, TSPAN19, TSPAN7, TSPAN8, TSPOAP1, TTBK1, TTC23L, TTC34, TTC9B, TTYH1, TUB, TUBB4A, TUNAR, UGCG, ULBP1, ULBP2, ULBP3, UNC13C, UNC45B, UNC5C, UNC5D, UNC79, UNC80, UPB1, UPP2, USHBP1, USP44, USP51, USP54, VANGL2, VAT1L, VCAN, VDR, VEGFA, VEGFD, VEPH1, VIPR1, VSNL1, VSTM2A, VSTM2B, VSTM4, VSTM5, VSX1, VWA2, VWA5B1, VWA5B2, VXN, WASF3, WDR17, WFDC2, WFIKKN2, WIF1, WNK2, WNK4, WNT16, WNT3A, WNT6, WNT7A, WNT7B, WSCD1, WTIP, WWC1, XK, YBX2, ZBP1, ZC3H12A, ZC3H12D, ZCCHC18, ZDHHC11B, ZDHHC22, ZFHX2, ZFP69B, ZFR2, ZIC2, ZIC3, ZMAT4, ZNF114, ZNF157, ZNF385B, ZNF469, ZNF534, ZNF536, ZNF648, ZNF711, ZNF831, ZNF835, ZNRF3, ZPLD1, ZSCAN1
